Gene lists read by software from the paper's tables and supplementary files (Rummagene). Names were converted to human gene symbols, whatever the organism studied; row order is not kept.

Genes (151): NTRK1 HGF RB1 PLAG1 FGFR3 NF2 EMSY VHL WRN ETV6 WT1 IFNG ARID1A MED12 ATRX DENND1A MITF XPC AXIN2 TNFSF11 PKHD1 APC ZNF703 CDK4 MTOR PHOX2B ADGRB3 PPP2R1A FGFR4 BIRC3 WAS TGFBR2 CDKN1A RUNX1 TERT MDM4 CDK12 AFDN HDAC9 RET MAP3K4 ERBB2 RECQL4 KDR KRAS BUB1B PLCB4 MYCL SEPTIN9 SOX2 EXT2 AKT2 TPMT SMARCB1 AMER1 PMS2 KDM5A ARID1B RELN FGFR2 NTRK2 CUX1 HSPH1 NTRK3 BRCA1 MLH3 CBL TSC2 GATA6 QKI ARID2 IDH2 GATA2 DOT1L ROS1 TAP2 NSD1 PREX2 CASP8 PARP1 FLT1 TP53 FANCI ERCC5 RPTOR IL7R LRP1B PBRM1 ERCC3 GRM8 CTNNB1 ZNF217 NOTCH2 SRC HDAC2 MYC CCN6 SPRED1 CDKN2A MET THADA RAF1 GNAQ CREBBP CTCF MDM2 EPCAM MCL1 MLLT3 EGFR CYP2A6 NF1 MAP4K3 PALB2 BRAF JAK1 BLM AR KITLG EIF1AX STAG2 NAT1 NPM1 AXL FLT4 STK11 CHD8 PMS1 PTEN GSTM4 ATM PIK3CA SOX1 SDHA CSF1R ARAF BMPR1A RICTOR FBXW7 NFE2L2 PALLD TTF1 ERBB4 BRCA2 CHEK1 GRIN2A PIK3R2 ASCL4 NOTCH1 ATR DICER1
Column: Table_2.xlsx-EGFR-Mutant_SCC-Gene
Caption: in the panel. The summary of genomic aberrations among three cohorts is presented in **Table S2**  Click here for additional data file

Genes (211): SMO EXT2 PLK1 SDC4 BAK1 RNF43 NPM1 FGF19 CUL3 DDR2 TTF1 CEP57 JAK2 SDHA PTCH1 GATA6 CYP2D6 TSC2 LZTR1 PKD1 RARA ERCC5 RPTOR MYC MLLT3 TOP2A ARID1A DLL3 ROS1 RRM1 RECQL4 SMARCA4 MED12 PAX5 ATM POLE NKX2-1 IDH2 SMARCB1 PRDM1 BTG2 RAF1 SBDS PKHD1 TSC1 BRCA2 WRN CDH1 PIK3CA FGFR4 JUN LRP1B CCN6 CREBBP MEN1 JAK3 MYD88 ERCC2 AKT1 MLH3 FGFR2 NF1 MYCN GNAQ CHEK2 TUBB3 IGF1R SHOX GNAS RUNX1 MCL1 ATRX TERT CUX1 BRAF HDAC9 CDA TP53 BRCA1 KIT RET BAX CTNNB1 IL7R FLT4 FANCA CCNE1 DAXX FGFR3 CDK6 CDC73 CDKN2A BCR EGFR BRD4 TNFAIP3 ERBB2 MGMT CTCF TP63 MSH6 KRAS PRSS1 SDHC SRC FANCM EXT1 NSD1 BLM MDM2 PDK1 BTK PDE11A ERCC3 SOX14 PALB2 EPHA3 CDK4 CSF1R IKBKE MLH1 MAP2K4 AMER1 PARP1 SMAD2 CBLB AXL VEGFA STMN1 APC PGR ERCC4 SMAD4 RB1 MUTYH MAP2K2 PRKCI ATR CDKN1A BUB1B CBL NOTCH2 EPAS1 MSH2 ARAF GATA1 MTHFR BCL2 PPP2R1A KEAP1 HGF CHD4 FLCN PALLD BMPR1A GATA3 CXCR4 MTOR ALK TGFBR2 BAP1 PRF1 AKT2 PARP2 BRIP1 PIK3R2 LHCGR PRKN HNF1A EMSY ABCB1 PTPN13 TEKT4 STAT3 YAP1 SUFU GATA2 SGK1 NCOR1 ARID2 POLH NOTCH1 CDK12 TOP1 KMT2A FAT1 ERBB3 SETD2 MET HRAS KMT2B RUNX1T1 KLLN ARID1B POLD1 DUSP2 NTRK1 GRM3 FGFR1 ZNF217 RICTOR KDM5A ATIC JAK1 AXIN2 PMS1 NFE2L2 PTEN JARID2 SDHD TMPRSS2
Column: Table_2.xlsx-EGFR-Mutant_ADC-Gene
Caption: in the panel. The summary of genomic aberrations among three cohorts is presented in **Table S2**  Click here for additional data file

Genes (225): FANCA FANCD2 BUB1B EPHA3 ARID1B FANCE RAD51B MYCN MYC EP300 EPHA2 PARP1 DLL3 FANCF CCN6 IL7R KMT2D NRG1 BARD1 KIT MET GATA3 BAD CRKL SDHB NOTCH2 KDM5A MDM2 PIK3CA SMARCA4 HGF ARID2 GNAS PGR FOXA1 FANCM BRD4 RELN STK11 YAP1 DDR2 NTRK1 CTCF CCND1 PTK2 CD274 CDKN1C TOP1 POT1 NTRK2 NBN TEK BLM ABCB1 JUN NOTCH3 SRY TGFBR2 PRKCI BAX BRIP1 CHD8 MCL1 PTPN13 FH MYCL PRKAR1A EPAS1 PTEN CDKN2A PDGFRA ERBB4 RPTOR MUTYH KRAS KDR WRN TAP1 FBXW7 FLT4 CHD4 ERBB3 MAP2K2 ATRX STAG2 FGFR1 AKT2 CREBBP MYD88 WT1 ERCC4 ETV4 BRCA1 ROS1 EMSY GATA4 EGFR ERCC3 MAP3K4 MEF2B CDKN2B SMAD4 KEAP1 NFE2L2 CYP2A7 NTRK3 CBLB RAD54L TSC2 TNFRSF11A MTOR ATR AXIN2 RAD51C SDHA PIK3R2 HDAC9 PIK3C3 ZNF703 IFNA6 MECOM FAT1 NSD1 CHEK1 NF1 FGFR4 FLCN SDHD AXL PMS2 PKHD1 GRM3 PDGFRB DPYD CDKN1B RAF1 RB1 GATA6 RECQL4 FOXL2 EIF1AX RICTOR PRKACA ERCC5 NCOR1 XPA TP63 AMER1 BRCA2 CUL3 THADA BCR LYN ATM TET2 GRIN2A BMPR1A MAP2K1 CDK6 FGF19 VEGFA SF3B1 TOP2A MED12 FLT3 STMN1 ERBB2 TERT EXT2 NOTCH1 AR NRAS PDK1 CEBPA MLH3 MAP3K1 LMO1 SETD2 AKT1 PBRM1 MSH6 CSF1R IKBKE PRKN MITF GATA2 CCNE1 HRAS KMT2A APC PAK3 STAT3 TP53 SOX2 ALK TTF1 KMT2B KITLG DOT1L TSC1 DICER1 SMAD2 EZH2 GRM8 FANCC CDK4 PIK3R1 KIF1B IGF1R RUNX1T1 PTCH1 ARID1A PAX5 LHCGR FLT1 IDH1 ADGRB3 TAP2 POLD1 LRP1B PDE11A PDCD1LG2 TPMT CBL RET
Column: Table_2.xlsx-EGFR_wild-type_SCC-Gene
Caption: in the panel. The summary of genomic aberrations among three cohorts is presented in **Table S2**  Click here for additional data file

Genes (51): CDA AMER1 ASCL4 BTK BIRC3 BCR BRCA1 BAX CCND1 B2M ATIC AKT2 BUB1B ADGRB3 ASXL1 ATM AIP BRIP1 AXIN2 AKT1 ARID1B ALDH2 BRCA2 CASP8 ABCB4 ATRX CBLB AURKB CBL BCL2 AURKA AR BAD ATF1 AXL AKT3 BAP1 ADH1B BRAF ADH1C ARID1A BAK1 CCNE1 ALK ARID5B CD74 BLM APC BTG2 ADH1A BMPR1A
Column: Table_1.docx-0-ABCB1_MDR1
Caption: were used to selectively enrich for 425 predefined cancer-related genes (Geneseeq Prime panel) (see **Table S1**)  Click here for additional data file

Genes (51): CTNNB1 CSF1R EPHA2 DAXX CYP2D6 CYP2A7 CDK12 CHEK1 CYP2A13 CDKN1A CTLA4 CEP57 DDR2 CDKN1C CUX1 DICER1 CDKN1B DNMT3A DENND1A EPHB2 CREBBP EGFR EML4 EPAS1 ERBB3 CDKN2B ERBIN DHFR DLL3 CDKN2A CHEK2 CDK6 CUL3 CYLD CYP19A1 CEBPA CDH1 DUSP2 CYP3A5 EPCAM CDKN2C EP300 DPYD EPHA5 ERCC1 CXCR4 CDK10 ERBB4 CDK8 CDK4 CYP2A6
Column: Table_1.docx-0-CDC73
Caption: were used to selectively enrich for 425 predefined cancer-related genes (Geneseeq Prime panel) (see **Table S1**)  Click here for additional data file

Genes (50): FANCI GSTT1 IDH1 EXT2 GSTP1 HGF FOXP1 FOXA1 GATA2 FAT1 FANCL FGFR1 ERCC5 HLA-A EWSR1 EZH2 HNF1A GRM8 FLCN FANCF ETV4 FANCG ETV1 FANCA ETV6 FANCM FANCD2 HRAS FH FBXW7 GSTM1 EXT1 ERCC4 FRG1 FGFR2 GSTM5 FGFR3 FGFR4 FANCC GATA1 HSD3B1 GATA3 GSTM4 HDAC9 FLT3 FLT4 HDAC2 ERCC3 FANCE GRIN2A
Column: Table_1.docx-0-ERCC2
Caption: were used to selectively enrich for 425 predefined cancer-related genes (Geneseeq Prime panel) (see **Table S1**)  Click here for additional data file

Genes (50): AFDN LMO1 MAP3K1 KITLG MAP4K3 MEN1 MLH1 JAK3 KIF1B MAP2K4 JUN MEF2B MGMT MAX MCL1 KMT2C MECOM MITF IFNGR1 KMT2B MET MLLT1 KDM5A MPL KLLN MSH6 KIT KEAP1 LYN JARID2 MLLT3 LHCGR MSH2 IKBKE IKZF1 LRP1B MLH3 JAK2 JAK1 KDM6A MED12 KRAS IGF1R MDM4 MTHFR MAP3K4 IFNG IL7R INPP4B MDM2
Column: Table_1.docx-0-IDH2
Caption: were used to selectively enrich for 425 predefined cancer-related genes (Geneseeq Prime panel) (see **Table S1**)  Click here for additional data file

Genes (52): PALB2 NF2 PMS1 NPM1 NQO1 PIK3C3 NCOR1 PPARD NBN PLAG1 PRF1 PDGFRB NKX2-4 PPP2R1A PDGFRA NTRK3 PIK3R1 POLH PMS2 NOTCH3 PHOX2B PRDM1 NAT1 MYH9 PDE11A MUTYH PARP1 MYC PALLD PIK3CA PKHD1 NF1 PGR NOTCH2 NKX2-1 MYD88 POLE MYCN PARP2 MYCL PIK3R2 NTRK2 NRG1 PAX5 POT1 PLK1 PBRM1 NFE2L2 PAK3 NOTCH1 NSD1 NRAS
Column: Table_1.docx-0-MTOR
Caption: were used to selectively enrich for 425 predefined cancer-related genes (Geneseeq Prime panel) (see **Table S1**)  Click here for additional data file

Genes (51): SOX1 SMO PRKAR1A RRM1 SLC3A2 SMARCA4 RPTOR RAD51D RARA SGK1 RAD51B RB1 SDHD RAD50 ROS1 SMARCB1 RAD51 SDHC PRSS1 SOS1 RUNX1 SLC34A2 SETBP1 SEPTIN9 RELN SMAD2 SBDS PRKACG SMAD4 PTPRD PTPN11 RECQL4 PRKDC PRSS3 RHOA RAF1 SLC7A8 PTK2 RAD54L PTEN RASGEF1A RAD51C PTCH1 SDHB RET PTPN13 RICTOR RARG SDC4 RAC3 RUNX1T1
Column: Table_1.docx-0-PRKACA
Caption: were used to selectively enrich for 425 predefined cancer-related genes (Geneseeq Prime panel) (see **Table S1**)  Click here for additional data file

Genes (51): STAG2 VAMP2 VEGFA TP63 TGFBR2 VHL XPA TNFSF11 TUBB3 TSHR SRY STK11 SPRY4 U2AF1 STMN1 WT1 SRC TUBB6 TP53 TEK WRN TAP2 TSC2 XRCC1 TOP1 TTF1 TSC1 TUBB4B TAP1 TNFRSF11A STT3A ZNF703 TOP2A XPC THADA UGT1A1 TUBB4A SOX21 TPMT TMEM127 WAS TNFRSF14 TEKT4 SUFU TNFRSF19 TNFAIP3 TET2 ZNF2 SOX2 TYMS YAP1
Column: Table_1.docx-0-SOX14
Caption: were used to selectively enrich for 425 predefined cancer-related genes (Geneseeq Prime panel) (see **Table S1**)  Click here for additional data file

Genes (15): GNAS FBXW7 TP53 FAT1 BRCA1 NF1 SMAD4 GRM8 NFE2L2 ZNF217 CHEK1 ATR KMT2B KEAP1 KMT2A
Column: Table_3.docx-0-Gene
Caption: 0.87–420.30, P=0.037, and more CNVs of EGFR (OR: 4.28, 95% CI: 1.03–21.60, P=0.028) ( **Table S3**)  Click here for additional data file

Paper: PMC8236808
